Gene lists read by software from the paper's tables and supplementary files (Rummagene). Names were converted to human gene symbols, whatever the organism studied; row order is not kept.

Genes (19): C2, C7, CD82, C6, SUPT20H, C5, POLR3G, MIEN1, TBL1XR1, BBS9, C4A, PLAC8, C3, POLR3F, C9, NUCLEOLIN, CKLF, POLR3H, C12orf57
Column: 40748_2025_232_MOESM1_ESM.xlsx-Sheet1-Study_Case

Paper: PMC12581531
